Paper: PMC11472530
Gene lists read by software from the paper's tables and supplementary files (Rummagene). Names were converted to human gene symbols, whatever the organism studied; row order is not kept.

Column: 12889_2024_20285_MOESM2_ESM.pdf-2-Unnamed_0
Genes (7): RPS15, RPS16, RPS17, RPS18, RPS19, RPS20, RPS21

Column: 12889_2024_20285_MOESM2_ESM.pdf-4-Item_number
Genes (6): C2, C3, C4A, C5, C6, C7
